Paper: PMC10982071
Gene lists read by software from the paper's tables and supplementary files (Rummagene). Names were converted to human gene symbols, whatever the organism studied; row order is not kept.

Column: jpr-17-1313.nxml-Table_1-Gene_name
Genes (44): AEBP1 ASPN ATP12A ATP5MC1 C1QTNF8 CD47 COPS4 CPD CRTAC1 CSRP1 CYCS EMP2 FBN2 FN1 GBA1 H2AZ2 HBB HNRNPC KRT1 KRT10 KRT2 KRT5 KRT9 LOXL3 ME1 MXRA5 MYBPC2 MYH2 MYL1 MYL11 MYOC OS9 PSMB6 PSMD14 RAB5C RAC1 RAD23A RNASE1 ST13 TNNC2 TNNT3 TRPV4 UROD ZBTB18
